Gene lists read by software from the paper's tables and supplementary files (Rummagene). Names were converted to human gene symbols, whatever the organism studied; row order is not kept.

Genes (5): USP7, GAPDH, POT1, TPP1, TINF2
Column: fimmu-10-01152.nxml--Primers
Caption: and expressed as fold changes using the 2−ΔΔct method. Primer sequences are shown in **Table 2**  Primer sequences for real-time RT-PCR in this studyTEF1TPP1TRF2POT1TIN2RAP1hTERTGAPDHHIV RNA

Paper: PMC6540964
